Paper: PMC6206671
Gene lists read by software from the paper's tables and supplementary files (Rummagene). Names were converted to human gene symbols, whatever the organism studied; row order is not kept.

Column: 40246_2018_Article_181.nxml--Gene_Ensembl_ID
Caption: TIS cDNA flanking sequence (the 1st percentile based on length is represented in Table **2**)  The 1st percentile of human protein-coding genes which contain human-specific STRs (length-wise) in their TIS-flanking cDNA sequenceENSG00000168676ENSG00000081923ENSG00000173918ENSG00000140612ENSG00000144736ENSG00000164056ENSG00000064703ENSG00000138386ENSG00000118473ENSG00000110693ENSG00000130226ENSG00000178053ENSG00000185634ENSG00000147166ENSG00000184613ENSG00000123159ENSG00000112339ENSG00000171476ENSG00000188000ENSG00000145860ENSG00000141759ENSG00000204574ENSG00000104880ENSG00000179674ENSG00000070669ENSG00000134001
Genes (26): ARL14 OR7D2 SPRY1 KCTD19 SGIP1 SEC11A SHQ1 DPP6 RNF145 HBS1L MLF1 C1QTNF1 TXNL4A ABCF1 GIPC1 EIF2S1 ASNS SHC4 NELL2 ITGB1BP2 NAB1 DDX20 ATP8B1 ARHGEF18 HOPX SOX6
